Paper: PMC6549560
Gene lists read by software from the paper's tables and supplementary files (Rummagene). Names were converted to human gene symbols, whatever the organism studied; row order is not kept.

Column: MCS003251Jue.nxml--Gene
Caption: primary tumor and 33 cancer driver genes in the recurrent tumor were identified (Supplemental **Table 1**)  Variant tableSomaticMLH1MSH3PMS2POLEMLH3Germline
Genes (5): MLH1, MLH3, MSH3, PMS2, POLE
